Paper: PMC7131892 (part 43 of 222)
Gene lists read by software from the paper's tables and supplementary files (Rummagene). Names were converted to human gene symbols, whatever the organism studied; row order is not kept.

Column: NIHMS1554664-supplement-Sup_DataSet_5.xlsx-GO_AD-Unnamed_43
Caption: top of the list by performing an incremental enrichment analysis (Methods, see Supplementary Data 4–**5**)  Supplementary Data 5 Gene ontologies of brain disorder risk genes based on cMAGMA
Genes (95): ACKR3, AKR1C2, ANKRD54, AP3B2, APEX1, ASNS, AUH, B3GAT2, BIRC5, BRCA2, CACYBP, CAV1, CD86, CDC42, CENPT, CHRNA7, CIT, CLEC4E, CNPY3, CORO1C, CSK, CST3, CTH, DAB2IP, DRD1, ESPL1, F3, FOXO1, FZD9, GSS, HSF1, IFNA17, IL1B, IL23R, ITGA8, KIF18A, KYAT1, LAPTM4B, LDHB, MAPK3, MAPKAPK5, MED21, MMUT, MPPE1, MTF2, MYBPC3, MYC, NDNF, NDUFS4, NFATC2, NPM2, ORC6, OXA1L, PALM3, PCDH15, PDCD6, PFKP, PLEKHB2, PLEKHM2, PMF1-BGLAP, PPA1, PPARD, PRDM12, PRELID1, PSMC6, PSMD12, PYM1, RAE1, RAP2B, RASSF7, RDX, RGS1, RGS4, RHOT1, RNF168, RPL35, SCAMP5, SCNN1A, SELENOK, SMO, SNAP25, SNRPG, SRF, SYT16, TP53, TRAF5, TRAPPC8, TRPA1, UBTF, VAMP4, VNN2, VPS33B, WNT5A, YWHAH, ZNF277

Column: NIHMS1554664-supplement-Sup_DataSet_5.xlsx-GO_AD-Unnamed_44
Caption: top of the list by performing an incremental enrichment analysis (Methods, see Supplementary Data 4–**5**)  Supplementary Data 5 Gene ontologies of brain disorder risk genes based on cMAGMA
Genes (91): ACOD1, ACOXL, AKT1, APBB3, APOE, ARID1A, ARSB, ATF2, ATP2B1, BCL2L1, BRIP1, CACUL1, CCDC102A, CCT5, CDK2, CHP1, CHPF, CHRNA3, CNR1, CTCF, DECR1, ELAPOR1, ELL3, ERC1, EXOC1, GRIN1, H2AZ1, HHEX, HNRNPD, HSPA9, IFIH1, IFNA4, IFT22, IL12B, IL17RD, IRF3, ITGB6, KLF10, LRRK2, MT1X, NAA16, NDUFAF6, NIT2, NOD2, PABPN1, PKM, PLCE1, PPEF2, PSMA3, PYCARD, RAB11A, RAB29, RAD51C, RANBP1, RB1, RGS17, RIPK1, RIT2, RNLS, RPS6, RSPH4A, SCFD2, SERPINA1, SLAMF6, SNRPG, SPCS2, SPEF1, SPG11, SPTBN5, SPTLC3, STK4, STX12, SUPT16H, SYT11, TAF6L, TARS3, TMEM106B, TNFSF13B, TOM1L1, TRIM28, TRIM32, TRPV1, TRPV4, TTC28, UQCRB, UQCRQ, VPS8, WDR1, YPEL3, ZMAT2, ZNF675

Column: NIHMS1554664-supplement-Sup_DataSet_5.xlsx-GO_AD-Unnamed_45
Caption: top of the list by performing an incremental enrichment analysis (Methods, see Supplementary Data 4–**5**)  Supplementary Data 5 Gene ontologies of brain disorder risk genes based on cMAGMA
Genes (91): ABHD14A-ACY1, ADCY7, AGXT, ALKBH5, ARPC3, ASB2, ATP13A2, BCL10, BLOC1S6, BLZF1, BOLL, CASQ2, CEMIP, CIB1, CLSPN, CLTC, CNOT7, COX6A2, CYLD, DEFA1, DHODH, DHX29, DLL4, DNMT1, ERH, FNDC4, FZD5, GPAT4, GPX1, GRB10, GRID1, GSDMD, GTF2H1, HSH2D, IARS1, ICAM1, IQGAP1, KIF3B, LAMTOR2, LSM11, MAK, MBD3, MTF1, MTG2, MYO1G, NABP2, NDUFB8, NEFH, NODAL, OIP5, OSMR, PALS1, PDGFRB, PSEN1, PYCARD, PYDC1, RAB2B, RAD23B, RAP1A, RHOC, RIPK2, RPLP1, RTN4IP1, SAP30L, SDHAF4, SLC25A12, SLC25A33, SLC2A8, SNAI1, SRC, SRP54, SRP72, STAT1, STX16, SYDE2, SYT4, TBC1D12, TCERG1, TICAM1, TLR2, TNFSF18, TRAPPC10, TRIM54, TRIM62, UBASH3B, UNC13B, UQCRB, VAMP8, VPS72, WRAP53, WTAP

Column: NIHMS1554664-supplement-Sup_DataSet_5.xlsx-GO_AD-Unnamed_46
Caption: top of the list by performing an incremental enrichment analysis (Methods, see Supplementary Data 4–**5**)  Supplementary Data 5 Gene ontologies of brain disorder risk genes based on cMAGMA
Genes (87): ACOX1, ACTN4, ADGRL1, AFDN, AKR1C3, AKT3, ATP5PB, BCL2, BMF, CACNA1S, CAMK1, CARM1, CCR6, CCZ1, CD14, CD207, CD276, CDC45, CLU, CTNNB1, CXXC1, DKKL1, DLD, DMRT1, EIF3K, EXTL2, EZR, FKBP1B, GLS, GTF2H3, HBA1, HYAL1, IDE, IDH3B, IFNAR2, IHH, IKBKB, IL1R2, KCNJ11, KCTD9, KDM4B, KIF3B, KIT, KLC3, LSM6, MAPRE1, MARS2, MAVS, MVB12A, MYO7A, MYOG, NAGLU, NBN, NDUFS2, NDUFV1, NECAB3, NRP1, P2RX2, PDGFA, PDPK1, PHYKPL, PIF1, POLI, PRLH, PSMC1, PYDC2, RAE1, RNF169, RRAGA, RSL24D1, SEC22A, SLAMF1, SRC, STX1A, SUMO1, SYT6, SYTL1, TLR3, TMED5, TMOD3, TNFRSF21, TP63, TULP1, VPS11, WBP2, ZFP36, ZFP36L2

Column: NIHMS1554664-supplement-Sup_DataSet_5.xlsx-GO_AD-Unnamed_47
Caption: top of the list by performing an incremental enrichment analysis (Methods, see Supplementary Data 4–**5**)  Supplementary Data 5 Gene ontologies of brain disorder risk genes based on cMAGMA
Genes (87): ACTN1, ADAM8, ADGRB3, AGAP1, AKT2, APP, ATP8B4, BCL10, BDH2, BOD1, BRAF, BRDT, CAND1, CARHSP1, CDC6, CDK2, CHMP4B, CLASP1, CLTA, COG5, CR2, CRHR1, CSPG5, DARS1, ENPP1, ENY2, F3, FADD, FDXACB1, FOXJ1, GBP3, H3-4, HSF4, ICAM1, IFNGR2, IFT20, IFT56, INO80E, KAT7, KATNB1, KCNA7, KCNK2, MCM4, MIS18BP1, MSH2, MT1F, MYO1F, MYO9B, NAE1, NDUFV3, NES, NME2, NUP50, P2RX2, PACRG, PAXIP1, PML, PPM1M, PROC, PRPF18, PSMB5, PTGER4, RACK1, RAP1A, RCOR3, RELB, RIPK2, RPS24, SACK1D, SDHAF2, SHB, SHMT1, SPEF1, SREBF1, STX16, STXBP1, SYT14, TLE6, TMEM115, TNNC1, TRIM25, TRPV1, TTC8, TUBG1, UCP2, VAMP4, YTHDF3

Column: NIHMS1554664-supplement-Sup_DataSet_5.xlsx-GO_AD-Unnamed_48
Caption: top of the list by performing an incremental enrichment analysis (Methods, see Supplementary Data 4–**5**)  Supplementary Data 5 Gene ontologies of brain disorder risk genes based on cMAGMA
Genes (86): AAAS, AAGAB, ABCC5, ABL1, ACOX2, ACTR3, AKT1, ARHGAP35, ASF1A, ASH1L, BBC3, BCL2L11, BNIP3, C1QTNF4, CACTIN, CALM1, CAMSAP2, CAT, CD14, CD46, CDC7, CDCA5, CDK9, CHRNG, CLIP1, CLPTM1, CNTNAP1, COA6, COG1, COX18, COX7A1, CXCR5, DAB2IP, DCAF11, EMX1, EPN2, ERCC2, FOXO3, FSD1, FSHR, GBP1, GLDC, GSN, HDAC1, HECTD3, HNRNPU, HSPB1, IGF2BP1, IRAK3, KATNAL1, LBP, MAP3K5, MAPRE1, MLLT11, MT1G, MT1H, MYOM3, NME5, PARN, POLG2, PRDX1, PREPL, PRIMPOL, PTGS2, PTK2B, RAB25, RAB34, RACK1, RANBP1, RPL3L, S100A8, SGPL1, SMARCC1, SNRPD1, SQSTM1, ST3GAL3, STK3, SYCP3, SYDE1, SYT2, TAF12, TEAD2, TNFAIP3, TRAF5, USF1, VPS26A

Column: NIHMS1554664-supplement-Sup_DataSet_5.xlsx-GO_AD-Unnamed_49
Caption: top of the list by performing an incremental enrichment analysis (Methods, see Supplementary Data 4–**5**)  Supplementary Data 5 Gene ontologies of brain disorder risk genes based on cMAGMA
Genes (84): ACAT1, AKAP9, APOA1, ARRB1, ASF1B, ATG2A, ATL2, BBC3, BNIP3L, BPTF, BRCA2, CACNA1A, CBLC, CCT6A, CD2BP2, CDC34, CGN, CHMP4B, CPEB1, DLST, FAAH, FASN, FOSB, GAB1, GATC, GMNN, GNG3, GPR107, GRIN3A, H1-8, HACL2, HAVCR1, IL1B, IL6R, INS, ITGB1BP1, ITGB5, KIAA0319, KPTN, LARP1, LYRM1, MARK2, MT1A, NDUFAF2, NDUFS4, NDUFS5, NLRC4, NOP53, NTN4, NUP188, PARP1, PCNA, PDXDC1, PIP, PPIB, PSMA6, PYCR1, RAB11A, RASGRP1, RELB, RERG, RPS19, RPS2, RPS27A, SDC1, SFTPD, SIX3, SNX21, TAF12, TAL1, TBC1D10A, TGFB1, TNFAIP3, TSPO, TWF1, TWIST1, UBXN1, UNC13A, USP22, VAMP8, VPS39, WASL, WDR4, WRN

Column: NIHMS1554664-supplement-Sup_DataSet_5.xlsx-GO_AD-Unnamed_50
Caption: top of the list by performing an incremental enrichment analysis (Methods, see Supplementary Data 4–**5**)  Supplementary Data 5 Gene ontologies of brain disorder risk genes based on cMAGMA
Genes (82): ACTR2, AKAP8, AKTIP, AMBRA1, APBA1, APEX1, ARL1, ARL2BP, ATP4A, BECN1, CACTIN, CAT, CCR5, CD79A, CDK1, CEP76, CHMP7, CHUK, CLC, CTNNAL1, DDX54, DFFA, DRC9, DUS1L, DYDC2, EGF, EGFR, EGR1, EPS8, ESR1, FBXW7, FUT5, GBP2, GPAM, GRIN2B, HRAS, IDE, IFT74, IGF2BP3, ITGAE, KLF1, LARGE2, MAPT, MCM5, MYH15, NAF1, NDRG1, NDUFS4, PAX2, PSME2, PSMF1, PTPRS, PVR, RAC1, RAP2A, RBCK1, RCC1, REG3G, RNF20, RPL18A, RPS11, RTF1, SAA1, SEMA3A, SEMG1, SF3B5, SH3BP1, SHMT2, SLC35D1, SLFN14, SNAP25, SP2, SPATA22, SYT8, SYTL1, TADA2B, TBP, TCP1, TNFAIP3, UQCRQ, VANGL2, YWHAZ

Column: NIHMS1554664-supplement-Sup_DataSet_5.xlsx-GO_AD-Unnamed_51
Caption: top of the list by performing an incremental enrichment analysis (Methods, see Supplementary Data 4–**5**)  Supplementary Data 5 Gene ontologies of brain disorder risk genes based on cMAGMA
Genes (80): ABAT, ABITRAM, ACACB, ADAM11, ARG1, ARHGAP21, ASCL1, ATF4, AURKC, B4GALT2, CAV1, CCT6A, CD34, CD3G, CDCA8, CHD2, CIT, CLNK, CYCS, DCP2, DEPDC5, DHCR7, DOC2A, EIF6, ELL, FZD6, FZD9, GBP4, GNPTAB, GRWD1, GSS, H3C13, HSPD1, IFNA8, IGF2, IGF2BP1, IL23R, IL6, LLPH, MAPK8, MYO10, NAMPT, NDUFB8, NEFM, NOX4, NUBP1, OPRL1, P3H4, PIK3CG, PLEKHH2, POLE2, PRPF8, PSMB2, PTK2B, RAB15, RABGGTA, RHEB, RNF31, ROPN1B, RPL13A, RUNX2, SACK1A, SEMA3C, SENP3, SENP6, SIRT5, SNAPIN, STX1B, SYT11, TERF1, TET1, TGFB1, TMEM175, TRAF2, TRAPPC2L, TRIM25, TUBA1B, VPS72, YIPF2, ZFPM1

Column: NIHMS1554664-supplement-Sup_DataSet_5.xlsx-GO_AD-Unnamed_52
Caption: top of the list by performing an incremental enrichment analysis (Methods, see Supplementary Data 4–**5**)  Supplementary Data 5 Gene ontologies of brain disorder risk genes based on cMAGMA
Genes (81): ACAD9, ADCYAP1, AMBP, APC, B4GALT6, BAG5, CAPN3, CAV1, CCT5, CD68, CD80, CELSR1, CHSY1, CINP, CNOT1, COXFA4L3, CPLX2, DMAP1, DMRTC2, DMTN, DNAH1, EFL1, EIF5AL1, EOMES, GOT2, HMBOX1, HSPA8, IFNL1, IFT20, IL10, IL17RE, IQGAP1, KDELR1, KLC3, L3MBTL1, LRRK2, MACROH2A1, MTARC1, NAMPT, NCS1, NDUFV1, NOAZFP, NPPB, OPTN, PICALM, PLS1, POLDIP3, PSMA7, RAB23, RAG1, RASEF, RPL11, RPL28, SART1, SCLT1, SEM1, SETX, SGSM3, SHC3, SIN3B, SKIC8, SLC1A1, SLC32A1, SLC34A1, STAT3, STMN2, SYT4, TEK, TLR1, TNIP1, TRAPPC9, TRIM25, TRIM5, TRIP6, TTN, UQCRH, USP33, WDR82, WNK4, XXYLT1, ZNF385A

Column: NIHMS1554664-supplement-Sup_DataSet_5.xlsx-GO_AD-Unnamed_53
Caption: top of the list by performing an incremental enrichment analysis (Methods, see Supplementary Data 4–**5**)  Supplementary Data 5 Gene ontologies of brain disorder risk genes based on cMAGMA
Genes (79): ABHD17A, ADCY7, ATF5, B4GALT4, BBS2, BEST3, BMS1, CARMIL2, CCR2, CCT8, CDX2, CENPA, CEP126, COX8A, CST3, DAB2, DLG1, DMRTA2, DNMT3L, DOC2A, DYNC1LI2, ELAVL4, FAM20C, FIG4, FSD1, GEMIN4, GINS1, GNAO1, H3-5, HOOK3, HSH2D, HSPA2, HTR2A, IL17RC, JAK3, KLF4, LHPP, LIMK1, LLGL1, LPL, MAK, MORF4L1, MYO1E, NDUFV1, NOTCH3, OBSL1, OTUB1, PDE4B, PKD2L1, PLK2, PSMA1, PTGR3, PTPRJ, QRSL1, RANGAP1, RLN2, RPL19, RPS8, SDHAF2, SEPTIN12, SERINC1, SERPINE1, SIRT1, SIRT6, SYT6, TACR1, TAT, TERF1, THOC5, TIRAP, TP53, TRIM22, TRIM6, TSC22D4, TUBB4A, TUBG1, TWNK, VIRMA, ZNF639

Column: NIHMS1554664-supplement-Sup_DataSet_5.xlsx-GO_AD-Unnamed_54
Caption: top of the list by performing an incremental enrichment analysis (Methods, see Supplementary Data 4–**5**)  Supplementary Data 5 Gene ontologies of brain disorder risk genes based on cMAGMA
Genes (77): ACCSL, ACY3, ADRA2A, AKR1C1, ATF4, ATM, BCO2, BUB1B, C1QBP, CANX, CCDC181, CCR1, CDHR2, CENPP, CILK1, CLIP3, CST3, CXCR4, DLG5, DNA2, DNAJA3, DNAJC3, DSTN, EIF2D, FMOD, FSD1, GHSR, GNAS, GRB14, IFT27, IL17RA, KRAS, LDLR, LDLRAP1, LHPP, LSM10, LY96, MAEL, METTL3, MTPAP, MYL3, NAPG, NDUFS5, NDUFV2, NFKBID, NOC2L, NOTCH1, NT5C3A, PAX2, PIK3CG, PITPNM1, PLCG1, PRKAA1, PRL, RAB13, RAB34, RAB8B, RECQL5, RIN3, RLN1, RNF34, RPL23, RPS7, SEPTIN2, SMAD4, SMARCB1, SORT1, SPCS3, SPTBN4, STX16, TAF1B, TFEB, TLR4, TWNK, TYR, XPNPEP3, ZP3

Column: NIHMS1554664-supplement-Sup_DataSet_5.xlsx-GO_AD-Unnamed_55
Caption: top of the list by performing an incremental enrichment analysis (Methods, see Supplementary Data 4–**5**)  Supplementary Data 5 Gene ontologies of brain disorder risk genes based on cMAGMA
Genes (79): ACTG2, ADRM1, ALOX15B, AP2M1, ARL2BP, ASAP1, BRAF, C2CD5, CAMSAP3, CAV1, CCT5, CD3E, CENPF, CHMP1A, CLIP2, CLIP3, COG2, COG7, COX5A, CSDC2, CTNNB1, DHCR7, DMRTC2, DPYD, ENO1, EPO, EPS8, ERCC2, FADD, FKBP1A, FOSB, HDAC2, HDAC5, HORMAD1, HS3ST2, ICAM2, IFT46, IFT57, IL1B, IL31RA, IRAK2, IRF1, IRF4, LGI1, MACF1, MAK, MAN2A1, MAP3K8, MAPK1, MLPH, MRNIP, MSLN, NCAPG, NDUFA10, NFS1, NMI, NUDT16, NUF2, P2RX1, PHF21A, PIK3AP1, PIK3C3, POLI, PSMD1, RACK1, RIT2, RPS27A, RRAD, SERPINF1, SNRPE, SRSF5, STX11, TAOK1, TBC1D20, TMEM126B, TRMT61A, UQCRFS1, VAX1, WWP1

Column: NIHMS1554664-supplement-Sup_DataSet_5.xlsx-GO_AD-Unnamed_56
Caption: top of the list by performing an incremental enrichment analysis (Methods, see Supplementary Data 4–**5**)  Supplementary Data 5 Gene ontologies of brain disorder risk genes based on cMAGMA
Genes (78): ADAM17, AKR1C3, ARSB, ASS1, AXIN1, BAZ1A, C1QBP, C3, CCDC62, CCDC88A, CENPC, CHD4, CLOCK, COG3, COLEC12, COX7B2, CSF1R, CX3CR1, CYC1, DNAH11, DNM1, DRD2, FANCD2, FBXO31, FSCN1, FZR1, GLS2, GNGT2, HMGN2, HMOX1, IL1B, IL7R, ITGA6, ITIH5, KCNB1, KLRK1, LFNG, LILRB2, LRWD1, LUC7L3, MAP2K2, MAP2K5, MLLT11, MTF2, NEK7, NFKB1, NUP153, PKD2, PPM1N, PRPF39, PSME3, PTGIS, PTPRD, RAB11FIP4, RBBP8, RBM4, RHOC, RNF8, RPA2, RPL32, RPS12, SEPTIN4, SESN1, SHROOM1, SIRT6, SLC25A33, SLC41A1, SLITRK1, SNRPD1, STAT3, STX6, SUMO1, SYTL3, TMOD4, TRAPPC11, TRIP11, UBE2N, VIL1

Column: NIHMS1554664-supplement-Sup_DataSet_5.xlsx-GO_AD-Unnamed_57
Caption: top of the list by performing an incremental enrichment analysis (Methods, see Supplementary Data 4–**5**)  Supplementary Data 5 Gene ontologies of brain disorder risk genes based on cMAGMA
Genes (78): AACS, ACADSB, AKAP9, ANGEL2, ASF1A, BBC3, BECN1, C21orf91, CADM1, CADPS, CCSER2, CCT3, CD36, CENPC, CENPW, CHPF, CREB1, DLG1, DNAJA3, EFNB2, EIF2A, EIF2S1, ELOB, ENO3, EPHB6, EXOC2, FAF1, FBXO4, FLNC, FNBP4, FOXS1, GFAP, GFRA2, GOLPH3, H3C14, HMSD, ID1, IL2, IL21, INPP5K, IRAK2, IRF3, ITGA8, ITGB2, KMT2D, LATS1, LDB2, LGALS9, LMOD3, MET, MLPH, MYO1A, NDUFA11, NPRL2, NPRL3, NSG1, P2RX1, PABPN1, PTPRR, RAB8A, RNF31, RRAGA, RTL10, SETDB1, SF3B3, SIRT3, SLC6A4, SLIRP, STXBP1, STXBP6, SULF1, TAB1, TERF1, TNNT2, UBQLN1, UQCR10, UQCRH, VEGFC

Column: NIHMS1554664-supplement-Sup_DataSet_5.xlsx-GO_AD-Unnamed_58
Caption: top of the list by performing an incremental enrichment analysis (Methods, see Supplementary Data 4–**5**)  Supplementary Data 5 Gene ontologies of brain disorder risk genes based on cMAGMA
Genes (77): ACAD9, ADAM30, AGAP1, APOBEC3F, ARF4, ATM, ATP8B3, CADPS2, CDHR3, CEP89, CHEK1, CRTAM, ECPAS, EP300, EPHB2, EXOC4, FASTKD4, FOXO1, GNL3, H3C15, HNRNPU, ICAM3, IFT52, IL7R, KIF20A, LMOD1, LPXN, MAP3K7, MAP3K8, MAPK11, MVK, MYH1, MYO1B, MYO5B, NACC2, NBN, NDUFA11, NDUFA12, NRG1, NSG2, PIKFYVE, PLAG1, PRELID1, PRKCA, PRPF40A, RAB11A, RAMAC, RNF8, RPL24, RPS3A, RRAS, S100A1, SDC4, SDHD, SIX2, SLC6A4, SMC3, SMURF2, SORBS1, SORL1, STX17, SUPT4H1, SYTL3, TERF1, TGFB1, TLR9, TRAK2, TRAPPC1, TRIM6, TSC2, TULP3, UBE2L3, UBN1, WBP2, ZFP36, ZFP36L1, ZNF287

Column: NIHMS1554664-supplement-Sup_DataSet_5.xlsx-GO_AD-Unnamed_59
Caption: top of the list by performing an incremental enrichment analysis (Methods, see Supplementary Data 4–**5**)  Supplementary Data 5 Gene ontologies of brain disorder risk genes based on cMAGMA
Genes (76): ACTN2, ADORA2A, AGT, ARHGAP35, ASCC3, ASCL2, ATM, B4GALNT3, CALCA, CCT8, CLASP2, COX8A, CPSF6, CSF1, CXCR6, DYDC1, ECT2, EDN1, EFNA1, ENO2, FCRL3, HAMP, HPX, HS3ST3B1, IL12RB1, IMMT, IRF5, KMT2B, LDLR, LRRK2, MAP3K7, MCM4, MPP2, MTA2, MYH3, MYL1, MYO5C, NAP1L4, NCAPD3, NDUFA6, NDUFAF3, NIPBL, NLRP12, NRG1, OPTN, PCBP2, PCNA, PPP1R9A, PSMB7, RAB24, RAB3GAP1, RAD23B, RAE1, RHOJ, RNF20, RPL37, RPS15, RPS6KA5, SCG3, SECISBP2, SEPTIN7, SSX2IP, SYDE1, SYNE1, SYT9, SYTL2, TECRL, TFAP2A, TICAM2, TRAPPC12, TRIM37, TRPV6, ULK2, WNT3A, YWHAQ, ZMIZ1

Column: NIHMS1554664-supplement-Sup_DataSet_5.xlsx-GO_AD-Unnamed_60
Caption: top of the list by performing an incremental enrichment analysis (Methods, see Supplementary Data 4–**5**)  Supplementary Data 5 Gene ontologies of brain disorder risk genes based on cMAGMA
Genes (73): ACAD11, AJUBA, ANKRD27, ASB14, BCL10, BPTF, BTG2, CAPZB, CARF, CD164, CDK6, CEACAM1, CENPU, COX8C, CRYAB, DUSP26, DUSP3, EIF2AK4, EIF4ENIF1, ELAPOR1, GBP2, GIMAP8, GNAI2, HMGB1, HMGN1, IFT81, IL1B, KALRN, KAT2A, KDR, KIF17, KIF3B, LRRC14, MYH9, MYO7B, NDUFV2, NECTIN2, OBSL1, P2RX5, PAXIP1, PRP4K, PSMA1, PSMA6, PTCH1, RAB2A, RAB3GAP1, RAB6A, RBSN, RNASEH2A, RNPS1, RPL7L1, SAP18, SEC11A, SET, SHKBP1, SLC38A1, SMG1, SNAP25, SPTA1, STX3, SYNPO2, SYT12, TDP2, TENT4A, TERT, TEX12, TLR4, TNFAIP1, TOM1L1, TRPV4, UBQLN1, VAMP1, XCR1

Column: NIHMS1554664-supplement-Sup_DataSet_5.xlsx-GO_AD-Unnamed_61
Caption: top of the list by performing an incremental enrichment analysis (Methods, see Supplementary Data 4–**5**)  Supplementary Data 5 Gene ontologies of brain disorder risk genes based on cMAGMA
Genes (72): ACTN4, ADM2, AFG3L2, APC2, AUTS2, CACNA1I, CCNE1, CCR9, CCT3, CLEC4A, CLTB, COX14, COX5A, COXFA4, CPEB1, CRYAB, DDX4, DECR2, DIO3, DISC1, ENDOU, ERBIN, F2RL1, FAP, GBP4, GFI1, GHRHR, GLI1, GOLPH3L, GRIN3B, HELLS, HIP1R, HOOK1, HTR1B, IFT46, IL1RAP, IL9, ILF3, MEIS2, MFN2, MGA, MYO1H, NANOS2, NFKBIA, NGLY1, OXCT1, PIGR, PIK3R2, PRKAR1A, PRRT2, PSEN1, PTEN, RAB3A, RAC1, RAD21, RANGRF, RIPK1, RPL7, SEC14L1, SHANK1, SLC40A1, SMAD7, ST3GAL3, STK38, SUB1, SYT16, TCP11, THOC7, TRAPPC3L, TRIM21, TSPAN2, TUBB6

Column: NIHMS1554664-supplement-Sup_DataSet_5.xlsx-GO_AD-Unnamed_62
Caption: top of the list by performing an incremental enrichment analysis (Methods, see Supplementary Data 4–**5**)  Supplementary Data 5 Gene ontologies of brain disorder risk genes based on cMAGMA
Genes (70): ADAP1, ARL5A, AURKB, BST2, CACNA1A, CASP2, CD40, CDH17, CENPL, CFL2, CILK1, CIP2A, CLEC9A, COA4, COG2, CPLX1, CRIPTO, CSF2RB, CYC1, DLL4, DNAH8, DNAJC28, EFNA1, EIF2S3B, EME1, ERCC6, FOXN1, GALNT2, GH2, GNL3, GPER1, GRWD1, HNRNPD, ICMT, IK, IL17A, IL20RB, LDLR, MAP1S, MAPKAPK2, MCM7, MEF2C, MYO1D, NAPG, NTAQ1, NUP93, OMD, P2RX3, PAXBP1, PSMA2, PSMB6, RAD50, RERG, RPL41, SDHD, SERPINE2, SLAIN2, SPIDR, SSH1, STX12, SURF6, SUZ12, TIRAP, TLR2, TOM1L2, TRIM5, TRPV4, TXNDC9, VDR, WDR35

Column: NIHMS1554664-supplement-Sup_DataSet_5.xlsx-GO_AD-Unnamed_63
Caption: top of the list by performing an incremental enrichment analysis (Methods, see Supplementary Data 4–**5**)  Supplementary Data 5 Gene ontologies of brain disorder risk genes based on cMAGMA
Genes (67): ABHD12, AP2A2, APOE, ARF4, BBS2, BIN1, BIRC6, BMP7, CAPN10, CCT2, CEBPG, CHORDC1, CMKLR1, COA5, CPT1A, CSH1, CTBP1, CTSS, DYDC1, DYNC2I2, EXOC3L1, FBXL15, FMN2, GAPDH, GATA4, GBP6, GH1, GLUL, GSTP1, HDGFL3, HIP1R, IDUA, IFT38, IGSF22, IL17F, IL2, IRS2, LIG1, LRP2, MACROH2A1, NR3C1, NTAN1, NUDT1, NUDT2, PAK4, PPARD, PSEN1, PSMA5, RAB3GAP2, RPL22, RPL7A, SCAMP5, SDC2, SHH, SLC52A1, ST6GAL2, STX6, SYT9, TAF12, TAF7, THG1L, TNFRSF11A, TPH2, TRAF3, TRIM22, UQCC3, UQCR10

Column: NIHMS1554664-supplement-Sup_DataSet_5.xlsx-GO_AD-Unnamed_64
Caption: top of the list by performing an incremental enrichment analysis (Methods, see Supplementary Data 4–**5**)  Supplementary Data 5 Gene ontologies of brain disorder risk genes based on cMAGMA
Genes (66): AFAP1L2, AGFG2, APCS, APP, ARRB1, ATG101, BLZF1, BMERB1, BYSL, BZW1, CD40, CDK5R2, CHTOP, CLEC6A, CLN6, COA3, CUL2, DNER, ERBIN, ESCO2, EXOC3, GCC2, HCK, IFT43, IL17RA, IQGAP1, JCHAIN, KIAA0319, MARCHF4, MSH6, MX2, MYL11, NAA60, NCOA1, NDUFA12, NDUFS3, NEK2, NOC2L, OGG1, PGLYRP3, PGR, PPP2R1A, PRG3, PRKG2, PTEN, RAB11A, RAMP2, RASEF, RPS3, S100A9, SERPINE1, SMC4, SMPDL3B, SNRPE, SPINT1, STXBP1, SYNE1, SYTL1, TADA1, TDRD9, TEKT3, TERF2IP, TRIM5, TRPV4, VWF, ZBTB16

Column: NIHMS1554664-supplement-Sup_DataSet_5.xlsx-GO_AD-Unnamed_65
Caption: top of the list by performing an incremental enrichment analysis (Methods, see Supplementary Data 4–**5**)  Supplementary Data 5 Gene ontologies of brain disorder risk genes based on cMAGMA
Genes (67): ADSS1, APC2, ARHGAP21, ASIC1, ATG4C, BMS1, CAD, CARM1, CDKN1B, CENPA, CENPF, CFL1, CLEC5A, CLIC5, COBLL1, COG3, CPNE2, CSGALNACT1, CST11, CTNNB1, DNAJC2, ENG, EPAS1, FARSB, FAU, FCRL2, GHRL, GPR35, HSH2D, IFNG, IFT81, IL12B, ITGAV, LRRK2, M1AP, MYBPC1, MYH8, NCAN, NDUFA6, NOP53, NR1H2, OTUD4, PGLYRP2, PLK1, PPARG, PSMA8, PSMD3, RAB10, RDX, RIPK1, RPS25, SCRIB, SH3TC2, SKA2, SLN, SMAD7, SNTA1, SPINT2, SYT14, TAF1L, TAL1, TMBIM6, TRAPPC6B, TRIM22, UQCR10, WDR5, YAP1

Column: NIHMS1554664-supplement-Sup_DataSet_5.xlsx-GO_AD-Unnamed_66
Caption: top of the list by performing an incremental enrichment analysis (Methods, see Supplementary Data 4–**5**)  Supplementary Data 5 Gene ontologies of brain disorder risk genes based on cMAGMA
Genes (66): ADA, AMDHD2, ANKLE1, AP2A1, APOA2, B4GALT1, BCL10, BECN1, CCDC88A, CCR8, CD300A, CDT1, CENPK, CHD5, CNTRL, COXFA4L2, CTNNB1, DNMBP, ERC1, ERG28, EXOC7, EXOSC10, FBXW8, GOLGA7, HDAC2, HNRNPD, IFT56, IKBKB, KCTD10, LMOD2, LNPEP, MARK1, MKKS, MYH10, MYL6B, NAA11, NDFIP1, NDUFA12, NIPBL, PIP5K1C, POLR3G, PSMD11, PSMG3, PTK2, PTPN22, PTPN6, RAB3GAP2, RAB42, RAB8B, REM2, RGCC, SAXO6, SCARB2, SEH1L, SERPINF1, SLC35D2, SNAPIN, SOD1, SORL1, SSBP1, STX17, SUMO1, SUMO3, TBC1D12, TUBA1B, UQCRC2

Column: NIHMS1554664-supplement-Sup_DataSet_5.xlsx-GO_AD-Unnamed_67
Caption: top of the list by performing an incremental enrichment analysis (Methods, see Supplementary Data 4–**5**)  Supplementary Data 5 Gene ontologies of brain disorder risk genes based on cMAGMA
Genes (66): ACOD1, ADCYAP1, ANGPTL3, ARHGEF2, ASRGL1, ATG14, BAIAP2, BMPR1A, BRD7, CHD5, CHMP2B, CHP1, CHSY1, CLEC4A, CLTC, CX3CR1, CXCR2, DCP2, DNAJC13, FADD, GIT1, HJURP, IGF2BP1, IL2RA, INPP5E, ITGB1BP1, ITGB7, KASH5, KCNN4, KIF3A, MIS12, MYBPH, MYO18A, NDUFA13, NDUFA6, NUGGC, PHF13, PRLR, PRMT8, PURA, RPA3, RPL30, RRAD, RRAGC, S100A8, SELENOS, SENP6, SIK1, SLC39A10, SOCS5, STAM, SYT3, TJAP1, TMED2, TRPM2, TTC21B, VPS33B, VPS4B, VPS54, WASHC2C, WASL, WNT11, WNT5A, WSB1, ZFAND2B, ZNF335

Column: NIHMS1554664-supplement-Sup_DataSet_5.xlsx-GO_AD-Unnamed_68
Caption: top of the list by performing an incremental enrichment analysis (Methods, see Supplementary Data 4–**5**)  Supplementary Data 5 Gene ontologies of brain disorder risk genes based on cMAGMA
Genes (63): ACSM1, AKT1, ANAPC2, ARRB1, ASAP2, ASH1L, BCL10, CASC3, CCR3, CD83, CDK1, CEP70, CFL1, CHI3L1, COL16A1, COX8C, CTNNB1, DYNLRB1, EIF2AK1, ERBB2, ERBB4, FKBP1A, FNIP1, GPR37L1, IFIH1, IKZF1, KCNA7, KIF21B, KLHL2, LYPLA1, LYVE1, MYBPC3, MYO6, NCOA6, NDUFA13, NPC1, NRAS, NT5C1A, PITX3, POLD2, PPARG, PSMD4, PUM1, RAB30, RBBP4, RPL8, RPS27A, SPATA6, SRSF4, STXBP5L, SYCE2, TBC1D9, TEX14, TMEM175, TNFAIP2, TNFRSF13C, TNIP2, TNKS, TRADD, UMPS, USP8, XRCC3, ZP3

Column: NIHMS1554664-supplement-Sup_DataSet_5.xlsx-GO_AD-Unnamed_69
Caption: top of the list by performing an incremental enrichment analysis (Methods, see Supplementary Data 4–**5**)  Supplementary Data 5 Gene ontologies of brain disorder risk genes based on cMAGMA
Genes (66): ALDH5A1, ANXA11, BACC1, BCAR3, CCR4, CD79A, CDH2, CDK5R1, CEMIP2, CENPP, COXFA4, CPLX2, DHX36, DKK1, DRC11, EMC6, ESCO2, FBXW7, GADD45A, GBP7, HMGCL, IFITM3, IL33R, ING2, ITGAM, KAT2B, KCNH1, KDM2B, KIF17, LARP4, LCP1, LMO4, LRRK2, LYRM7, MAPK3, MAPKAPK2, MEIOB, MIF, MT3, MTDH, MYO5A, NDUFC2-KCTD14, NUP88, OASL, OSR1, PEX16, PM20D1, PSMB4, RAB10, RAB8A, RAPGEF2, RHOT1, SERPINF1, SOD1, SPINK5, SPPL2A, SPTBN2, SPTBN5, TFCP2L1, THRA, TMBIM4, TNP1, TRAPPC4, TREML2, TWNK, ZGPAT

Column: NIHMS1554664-supplement-Sup_DataSet_5.xlsx-GO_AD-Unnamed_70
Caption: top of the list by performing an incremental enrichment analysis (Methods, see Supplementary Data 4–**5**)  Supplementary Data 5 Gene ontologies of brain disorder risk genes based on cMAGMA
Genes (66): ABI2, ACADM, ACOT13, ARF4, ATP1A3, ATP1B1, ATR, BIN1, CACNA1H, CALM2, CAPZA3, CCDC181, CCR10, CD14, CEMIP2, CEP20, CHMP3, CLN6, CTTN, DGKQ, DNM1L, DYNC2I1, EPHA2, FUT6, GNS, GPS2, GRIN1, GTPBP4, HFM1, HP1BP3, HPCA, IFT20, IL18RAP, INHBB, KMT2B, LGALS16, MYH6, NDUFA7, NUP62, PARP1, PGLYRP4, RAB1A, RAB6C, RASAL1, RNASEL, RPL26, RPS3, RPS6KA1, SDHAF3, SDHD, SEPTIN7, SETD6, SHCBP1, SIN3A, SYBU, TACR1, TBX5, TRAPPC12, UBN1, UBR1, UVRAG, VNN1, VPS37B, XRCC6, ZBTB16, ZMIZ1

Column: NIHMS1554664-supplement-Sup_DataSet_5.xlsx-GO_AD-Unnamed_71
Caption: top of the list by performing an incremental enrichment analysis (Methods, see Supplementary Data 4–**5**)  Supplementary Data 5 Gene ontologies of brain disorder risk genes based on cMAGMA
Genes (61): APCS, APOA5, ARHGEF2, ARL6IP5, ATG4D, CALM2, CCND3, CDKN2A, CHRD, CHST5, CIT, CNN3, DNMT3B, DOC2A, EPS15, ERCC4, EXOC3L4, FCN3, GFRAL, GRIN2D, GSTM3, HEY2, IFT22, IGFBP5, IL6, LYN, MAP6D1, MTBP, MYO1C, OTP, PRDM9, PRKCE, PRPF3, PYCARD, RAB15, RAB24, RPL21, RPL29, RPS6KB1, SAP30, SDR16C5, SET, SHF, SMARCA4, SPAG16, SS18L1, ST3GAL2, STK11, STN1, SUPT6H, SYCP1, TBC1D30, THG1L, TIRAP, TLR3, TMOD1, TNFSF4, UBQLN4, UNC13B, UQCC3, USO1

Column: NIHMS1554664-supplement-Sup_DataSet_5.xlsx-GO_AD-Unnamed_72
Caption: top of the list by performing an incremental enrichment analysis (Methods, see Supplementary Data 4–**5**)  Supplementary Data 5 Gene ontologies of brain disorder risk genes based on cMAGMA
Genes (59): ANXA1, ARPC5L, ASH1L, ATP10B, B4GALT3, CACNG7, CAMSAP2, CHMP5, CIB1, CNR1, COG8, CTC1, DDX25, EGLN1, ENO3, ESR1, FGG, GMPPB, HAT1, HELLS, IL17REL, IL18, IL33, INSM1, KIF1C, KIFC3, MRPS18C, MYL4, NDUFS3, NECTIN4, NSL1, P2RX7, PKN1, PPT1, PSMC2, PSMD9, PTTG1, RIC8B, RPL5, SAP30L, SCAMP2, SCAMP5, SEC24D, SEMA4D, SGK3, SMC3, SNCA, SPINK5, SRF, STAB2, STMN1, SUB1, SYK, TADA2B, TAGLN3, TBX6, TERB1, TNKS, TOB1

Column: NIHMS1554664-supplement-Sup_DataSet_5.xlsx-GO_AD-Unnamed_73
Caption: top of the list by performing an incremental enrichment analysis (Methods, see Supplementary Data 4–**5**)  Supplementary Data 5 Gene ontologies of brain disorder risk genes based on cMAGMA
Genes (60): ADD1, ASPG, ATR, AURKB, BCAS3, C9, CAMK2D, CAND1, CCNA2, CENPL, CHST12, CPLX3, CX3CR1, FGA, FOXO1, GCN1, GNG5, IFNA21, IL1RAP, IL2RA, ITK, KCNN1, KIF1A, LRRK2, MIS18BP1, MYH7, MYL5, MYO7A, NDUFAF8, NEK2, NEK6, NUP98, OPTN, PINX1, PPP1R8, PPP1R9B, RAB6A, RAD21, RAP2A, RBSN, RECQL5, RGS2, RIPK2, RPL22L1, SGIP1, SKAP1, SMAP1, SPRY2, SPTAN1, SRD5A1, TNFAIP3, TOM1L1, TSGA10, UBC, UBE2N, UBXN1, VPS16, VTI1A, XPR1, ZFYVE1

Column: NIHMS1554664-supplement-Sup_DataSet_5.xlsx-GO_AD-Unnamed_74
Caption: top of the list by performing an incremental enrichment analysis (Methods, see Supplementary Data 4–**5**)  Supplementary Data 5 Gene ontologies of brain disorder risk genes based on cMAGMA
Genes (59): ACAP2, ACSL3, ACTN4, ACTR2, APP, ARG1, ASPH, CNKSR1, COPS7A, CRBN, CSNK1D, DOCK9, DSP, DYNLT1, EGFR, EIF4E, EPHX2, ETS1, FER, FGB, GALNT5, GATA2, GNAI1, GRIK5, GSTO1, ICAM1, IFI44L, IKBKB, IL10RB, IL12B, IL6, INPP5D, KIF18A, MAGOHB, MAPK15, MDH2, MYBPHL, NBAS, NCAPH, NDST2, NEK6, ODF2, PET100, PPARGC1A, RELN, RPL9, RUVBL2, SGF29, SLC2A1, STAG1, SUN1, TAF4, TAF6L, TBC1D14, TEN1, TMED3, TNFAIP1, TUBB6, VAMP2

Column: NIHMS1554664-supplement-Sup_DataSet_5.xlsx-GO_AD-Unnamed_75
Caption: top of the list by performing an incremental enrichment analysis (Methods, see Supplementary Data 4–**5**)  Supplementary Data 5 Gene ontologies of brain disorder risk genes based on cMAGMA
Genes (56): ABL1, ACER1, ADAM8, ALAD, ARID1A, ARL14, ATP6V1B2, CAMSAP2, CAPZA2, CEND1, CHD1L, CRYAB, DRD2, DROSHA, DYM, DYNLL2, ECT2, EGFR, FBXW7, GATA4, GOLGA2, HASPIN, HAVCR2, HERC5, HHEX, HS6ST1, IFNAR2-IL10RB, IL1RAP, ITGB8, MAP1S, MYPN, NT5C3A, NUP107, PET117, PIK3C2B, PIK3R1, PLK1, PRKD1, PSMD6, PTAFR, RAB11FIP4, RAB13, RNF38, RPL39L, RTEL1, SLX1B, SNX5, SPSB2, SSR1, STK3, TNRC6A, VAMP8, VAPB, VPS11, YLPM1, ZRANB3

Column: NIHMS1554664-supplement-Sup_DataSet_5.xlsx-GO_AD-Unnamed_76
Caption: top of the list by performing an incremental enrichment analysis (Methods, see Supplementary Data 4–**5**)  Supplementary Data 5 Gene ontologies of brain disorder risk genes based on cMAGMA
Genes (56): ACP2, ADRA2A, AMH, AURKB, BBS2, CEBPB, CFAP300, CNR1, COMT, COX19, CXCL9, DLG2, DOK2, EIF2S3B, EXOC4, FBXO9, GLCE, GOLPH3L, GSN, HDAC2, HID1, HTRA2, IL10, IQCE, ITGB2, ITPRID2, KIF25, KIF3A, MARCHF1, MYH4, NELFA, NF2, NPRL2, NR4A2, NRP1, PCK1, PDXP, PMP2, PRLR, PRM2, RBM25, RPA1, RPL10L, RPL6, SIN3A, SLC1A2, SRSF9, TERB2, TLR10, TRAFD1, TRIM6, TXLNB, USP7, VCP, VPS4B, ZPR1

Column: NIHMS1554664-supplement-Sup_DataSet_5.xlsx-GO_AD-Unnamed_77
Caption: top of the list by performing an incremental enrichment analysis (Methods, see Supplementary Data 4–**5**)  Supplementary Data 5 Gene ontologies of brain disorder risk genes based on cMAGMA
Genes (56): ACADL, ANK3, ARG1, ATP8B2, AZU1, BTD, CALCA, CYP26A1, EGFR, EML2, FOXO1, FZD9, GBP6, GCN1, GPLD1, GSN, H3-3B, HOOK1, IFT172, KIF18A, MAK, MAP1B, MEI1, MGAT2, MMS19, MUC1, MYO15B, NAA60, NCAM1, NDST4, NDUFA7, NIBAN2, NLRP3, NT5E, NUP98, PIAS4, PSMC3, PSPC1, RAN, RAP2A, RCC2, RPL23, RPL36AL, RTKN, SELENOK, SH3BP1, SHROOM3, SIPA1L1, SLX4, SMIM20, STX1A, STXBP5, TARBP2, TIRAP, TLR1, TWF2

Column: NIHMS1554664-supplement-Sup_DataSet_5.xlsx-GO_AD-Unnamed_78
Caption: top of the list by performing an incremental enrichment analysis (Methods, see Supplementary Data 4–**5**)  Supplementary Data 5 Gene ontologies of brain disorder risk genes based on cMAGMA
Genes (51): ANK3, AOAH, AP3B1, ATG4C, BCL6, CCR2, CHD3, CRY2, CUL9, DAB2IP, DRD3, DYNC2LI1, ELMOD3, ETS2, FGF2, FOXM1, GLI1, GLS, GPSM2, HNRNPA2B1, INA, ITGAX, ITGB1, LRRK2, MACF1, MAJIN, MX2, MYD88, MYH10, NASP, NSG1, PRKD2, PXN, RPL27A, S100A9, SEC11C, SETD2, SIRT1, SIX4, SKOR2, SPP1, SRC, SRSF3, SURF4, SYTL3, TFR2, TLR6, TMEM163, TMEM165, TPM1, UBA2
